Paper: PMC4113941
Gene lists read by software from the paper's tables and supplementary files (Rummagene). Names were converted to human gene symbols, whatever the organism studied; row order is not kept.

Column: JEM_20132640.nxml--Gene
Caption: QPCR was performed as previously described (Chang et al., 2009) using gene-specific primer sets (**Table 1**)  The specific primers used for real-time PCRCCL2CCL20CXCL1CXCL2CXCL9CXCL10IL-6MMP3MMP9Tpl2β-Actin
Genes (9): CCL2, CCL20, CXCL1, CXCL10, CXCL2, CXCL9, IL6, MMP3, MMP9
